Source: Rummagene, which extracts columns of genes from supplementary tables. Genes are given as human symbols even where the study used another organism, and not in the table's order.

Genes (16): C9 CFB CFH CLU COL18A1 CP FETUB FGA FN1 GLA MBL2 MFGE8 SDC4 SERPINF1 VTN VWA1
Column: 44318_2025_509_MOESM17_ESM.xlsx-Target_SIL_Peptides_kidney-Table_EV14a__Target_peptides_for_SureQuant-based_quantitative_MS_analysis_of_selected_age-DEPs_in_kidney

Genes (17): C9 CFB CFH COL18A1 CP FETUB FGA FN1 HSPG2 IFNAR2 MBL2 MFGE8 SDC4 SERPINF1 TF VTN VWA1
Column: 44318_2025_509_MOESM17_ESM.xlsx-Target_SIL_Peptides_spleen-Table_EV14b__Target_peptides_for_SureQuant-based_quantitative_MS_analysis_of_selected_age-DEPs_in_spleen

Genes (12): C9 CFB CFH COL18A1 CP FN1 GUSB HSPG2 MAN2B1 MFGE8 SDC4 VTN
Column: 44318_2025_509_MOESM17_ESM.xlsx-Target_SIL_Peptides_liver-Table_EV14c__Target_peptides_for_SureQuant-based_quantitative_MS_analysis_of_selected_age-DEPs_in_liver

Genes (13): CFB CFH CLU COL18A1 CP CYBB EGFR FETUB MFGE8 ORM2 SLC2A3 TF VTN
Column: 44318_2025_509_MOESM17_ESM.xlsx-Target_SIL_Peptides_lung-Table_EV14d__Target_peptides_for_SureQuant-based_quantitative_MS_analysis_of_selected_age-DEPs_in_lung

Paper: PMC12361549
